Source: Rummagene, which extracts columns of genes from supplementary tables. Genes are given as human symbols even where the study used another organism, and not in the table's order.

Genes (7): SLC28A1, SLC28A2, SLC28A3, SLC29A1, SLC29A2, SLC29A3, SLC29A4
Column: v1.xml-Table_1-Nucleoside_Transporter; v1.xml-Table_1-Solute_Carrier_Family

Paper: PMC10290419
